Paper: PMC4293026
Source: Rummagene, which extracts columns of genes from supplementary tables. Genes are given as human symbols even where the study used another organism, and not in the table's order.

Column: v1.xml-Table_2-Gene
Genes (10): DBH, ADCYAP1R1, NTRK2, NPY, CRHR1, FKBP5, PCLO, FAAH, COMT, DRD2
